Paper: PMC8413858
Gene lists read by software from the paper's tables and supplementary files (Rummagene). Names were converted to human gene symbols, whatever the organism studied; row order is not kept.

Column: kjp-59-4-355.nxml--Gene
Caption: (GenBank: NC_02800) genes were done in EMBOSS needle [16] to obtain sequence identity values (**Table 2**)  Nucleotide sequence differences (%) of mitochondrial genes in the genus FischoederiusF1T/FeCOX3CYTBND4LND4ATP6ND2ND1ND3COX1COX2ND6ND5
Genes (12): MT-ATP6 MT-ND4 MT-CYB MT-ND1 MT-ND6 MT-ND5 MT-ND3 MT-CO3 MT-CO2 MT-ND4L MT-CO1 MT-ND2
